Source: Rummagene, which extracts columns of genes from supplementary tables. Genes are given as human symbols even where the study used another organism, and not in the table's order.

Genes (10): ADAMTS1, KIT, KITLG, LIF, LIFR, NCOA1, NGF, NPM1, NTRK1, STH
Column: animals-09-00958.nxml--SNP_ID

Paper: PMC6912326
